Gene lists read by software from the paper's tables and supplementary files (Rummagene). Names were converted to human gene symbols, whatever the organism studied; row order is not kept.

Genes (13): NFKBIA IKBKB IL1A TLR4 TLR10 CFI TNF C7 YWHAZ TLR2 GAPDH TLR7 IL10
Column: JIR2019-3562672.nxml--Gene
Caption: (R2) ranged between 0.964 and 0.999. Primer's sequences and other information are shown in **Table 1**  Sequences of the primers used for relative gene quantification (RT-qPCR) in Morada Nova lambs resistant or susceptible to Haemonchus contortus infection, including: accession number, amplicon size, exon boundary covered, efficiency (E), determination coefficient (R2), and slopeGAPDHYWHAZTLR2TLR4TLR7TLR10NFKBIAIKBKBiNOSIL1βTNFαIL10TGFβC7CFI

Paper: PMC6877983
